Gene lists read by software from the paper's tables and supplementary files (Rummagene). Names were converted to human gene symbols, whatever the organism studied; row order is not kept.

Genes (11): ATP5F1C, COX5A, COXFA4, GADD45A, MDM2, NDUFB4, NDUFC2, NME2, NME3, RRM2, TP53
Column: Data_Sheet_1.docx-0-Gene
Caption: Molecular Biology Insights, Inc., Colorado Springs, CO. The sequences of primers are presented in **Supplementary Table 1**  Click here for additional data file

Genes (8): ATP5F1C, COX5A, COXFA4, NDUFB4, NDUFC2, NME2, NME3, RRM2
Column: Data_Sheet_1.docx-1-Gene
Caption: Molecular Biology Insights, Inc., Colorado Springs, CO. The sequences of primers are presented in **Supplementary Table 1**  Click here for additional data file

Paper: PMC9729838
